Paper: PMC7343705
Gene lists read by software from the paper's tables and supplementary files (Rummagene). Names were converted to human gene symbols, whatever the organism studied; row order is not kept.

Column: Data_Sheet_1.docx-1-Gene
Caption: with 20,914 probes out of 47,254 remaining. No samples were removed after cluster analysis (**Supplementary Figure S2**)  Click here for additional data file
Genes (10): MX2 IFIT3 ISG15 IFIT1 IFI6 IRF7 IFI35 RSAD2 IFIT2 MX1
